Source: Rummagene, which extracts columns of genes from supplementary tables. Genes are given as human symbols even where the study used another organism, and not in the table's order.

Genes (32): CDIP1, CFAP144, CNTN5, CNTNAP2, CNTNAP5, CSMD1, DACH1, DSTYK, ERC1, FBXL7, GRID2, GRK5, GSTM5, HDAC4, HLA-DRA, HLA-DRB1, KIF26B, LINGO2, LMCD1, MYO5A, NDUFA10, NRIP3, PLEKHG1, PPP1R14C, PRKRA, SCML4, SIRPB1, SIRPG, SLCO4A1, TENM3, WWTR1, ZNF528
Column: pgen.1012280.s022.xlsx-S3-Gene

Paper: PMC13596830
